Gene lists read by software from the paper's tables and supplementary files (Rummagene). Names were converted to human gene symbols, whatever the organism studied; row order is not kept.

Genes (12): CD244, CD8A, CXCL5, TNFSF11, KITLG, TNFSF12, IL17C, MMP1, CD6, AXIN1, SIRT2, LIFR
Column: fimmu-16-1692077.nxml-Table_2-C_subgroup_vs_CON

Genes (9): IL7, HGF, IL10RB, CCL2, CCL4, CCL19, TNFRSF9, IL10, CCL7
Column: fimmu-16-1692077.nxml-Table_2-BC_subgroup_vs_CON

Genes (74): SULT1A1, TNFSF14, CXCL5, CD244, CD6, VEGFA, IL17A, CCL19, FGF19, NGF, CCL25, CSF1, AXIN1, SIRT2, IL13, IL2, OSM, IL18, IL33, CCL28, CXCL11, IL20RA, CD40, CCL20, LIF, HGF, IL7, CXCL9, IL17C, IL2RB, CCL4, LTA, CST5, CXCL1, CDCP1, IL6, TNFSF11, TNFSF12, SLAMF1, DNER, CCL3, STAMBP, CCL11, TNFRSF11B, IL10RB, CD8A, CX3CL1, TNF, CD274, CCL23, NTF3, S100A12, IFNG, IL4, TNFSF10, CCL8, CCL13, TGFA, IL5, LIFR, ADA, KITLG, MMP10, CXCL10, NRTN, TSLP, IL12B, CXCL6, CCL2, GDNF, ARTN, IL10, TNFRSF9, CD5
Column: DataSheet1.docx-0-Assay_abbreviation

Genes (22): NTF3, TGFB1, TGFA, S100A12, CCL7, CCL2, CCL13, EIF4EBP1, TNFSF11, IL1A, KITLG, TNFSF10, TNFSF12, IFNG, SULT1A1, PLAU, LTA, CCL8, CXCL8, FLT3LG, CD274, NGF
Column: DataSheet1.docx-0-Other_abbreviation

Genes (63): CCL28, CCL3, CCL7, CD5, HGF, IL17C, CD8A, CXCL5, IL7, CD40, OSM, KITLG, MMP10, GDNF, SLAMF1, LTA, CCL2, ADA, IL12B, FGF19, TNFSF11, TNFRSF9, CD6, IL6, CXCL9, VEGFA, S100A12, SIRT2, IL17A, CXCL11, TNFSF10, CST5, SULT1A1, STAMBP, CCL13, DNER, TNFSF12, CXCL8, CXCL6, CXCL10, AXIN1, TNF, CDCP1, IL10, IL18, CCL19, CXCL1, CCL8, CD274, CD244, TGFA, CCL23, CSF1, CX3CL1, CCL11, CCL4, LIFR, CCL25, CCL20, IL10RB, TNFSF14, IFNG, TNFRSF11B
Column: DataSheet1.docx-1-Feature_Protein; DataSheet1.docx-3-Feature_Protein; DataSheet1.docx-4-Feature_Protein

Genes (46): STAMBP, TNFRSF11B, CD8A, CCL3, CCL8, CD40, CDCP1, TNFSF14, IL18, CCL13, CXCL10, CCL7, IFNG, CD274, CCL11, CD5, CXCL5, SLAMF1, CCL4, GDNF, KITLG, CXCL6, CXCL11, CX3CL1, LIFR, TNFRSF9, LTA, CCL19, HGF, CCL2, TNFSF10, VEGFA, IL10RB, CD244, IL17A, S100A12, CXCL8, TNF, CXCL9, CXCL1, CCL20, SIRT2, IL7, AXIN1, IL12B, CCL28
Column: DataSheet1.docx-2-Feature_Protein

Paper: PMC12602200
